Paper: PMC4496176 (part 1 of 4)
Gene lists read by software from the paper's tables and supplementary files (Rummagene). Names were converted to human gene symbols, whatever the organism studied; row order is not kept.

Column: oncotarget-06-8687-s002.xls-breast_up-regulated-Unnamed_1
Caption: and 2145 genes were dysregulated in breast and prostate tumor stromal, respectively (shown in **Supplementary File 2**)
Genes (41): DDC, AANAT, AOX1, TPH1, TDO2, IDO2, KYAT3, CAT, EHHADH, CYP1A1, IDO1, ACAT1, OGDH, KYAT1, CYP1B1, ALDH9A1, HADH, CYP1A2, AADAT, KMO, HAAO, ACMSD, ALDH7A1, ACAT2, KYNU, ALDH1B1, GCDH, WARS1, MAOB, MAOA, OGDHL, ECHS1, ASMT, ALDH2, TPH2, ALDH3A2, IL4I1, INMT, HADHA, AFMID, WARS2

Column: oncotarget-06-8687-s002.xls-breast_up-regulated-Unnamed_3
Caption: and 2145 genes were dysregulated in breast and prostate tumor stromal, respectively (shown in **Supplementary File 2**)
Genes (56): PLCE1, IMPA1, PLCD1, CDIPT, INPP4A, PIK3C3, ALDH6A1, TPI1, OCRL, ITPKB, PIP4K2B, PLCD4, PIP5K1B, PIP5K1A, INPP5E, PLCB1, INPP4B, MINPP1, PIP5K1C, PLCB3, INPP5B, PIP5KL1, PI4KB, PIKFYVE, PIK3CB, SYNJ2, PLCG1, PIK3C2A, PLCG2, PI4KA, MIOX, IMPA2, INPPL1, PIP4K2A, PIK3C2G, IPPK, PIK3C2B, INPP5A, IPMK, PIK3CG, PI4K2A, ITPKA, PLCB2, PLCB4, INPP5K, PLCZ1, PIP4K2C, ISYNA1, PIK3CA, ITPK1, PTEN, INPP5J, PIK3CD, SYNJ1, PLCD3, INPP1

Column: oncotarget-06-8687-s002.xls-breast_up-regulated-Unnamed_5
Caption: and 2145 genes were dysregulated in breast and prostate tumor stromal, respectively (shown in **Supplementary File 2**)
Genes (57): GSTZ1, CYP3A43, GSTM2, CYP3A7, CYP2C19, FMO4, CYP2A13, ADH4, GSTM5, AOX1, GSTP1, ADH7, FMO5, MGST2, ALDH3B2, CYP2E1, ALDH1A3, UGT2B28, CYP2C18, ADH6, FMO3, CYP3A4, GSTA4, CYP2B6, CYP2A7, CYP1A2, GSTO1, GSTM1, GSTT2, GSTA3, UGT2B4, ADH1C, MGST3, CYP2A6, MAOA, GSTM4, GSTK1, CYP2C9, UGT2B17, MGST1, ALDH3A1, FMO2, GSTT1, GSTA1, UGT2B15, GSTO2, GSTM3, CYP3A5, CYP2C8, ALDH3B1, UGT2A3, ADH1A, ADH1B, ADH5, MAOB, FMO1, CYP2D6

Column: oncotarget-06-8687-s002.xls-breast_up-regulated-Unnamed_7
Caption: and 2145 genes were dysregulated in breast and prostate tumor stromal, respectively (shown in **Supplementary File 2**)
Genes (43): ABCB5, ABCC5, ABCA8, ABCG4, ABCA2, CFTR, ABCC10, ABCC1, ABCC6, ABCB9, ABCC4, ABCB4, ABCC2, ABCB11, ABCD3, ABCD1, ABCC11, ABCC9, ABCA9, TAP2, ABCG5, ABCB7, ABCB1, ABCA6, ABCC3, ABCA12, ABCA7, ABCC12, ABCA5, TAP1, ABCA1, ABCB10, ABCG8, ABCA13, ABCB8, ABCD4, ABCC8, ABCA3, ABCG1, ABCG2, ABCB6, ABCA4, ABCD2

Column: oncotarget-06-8687-s002.xls-breast_up-regulated-Unnamed_9
Caption: and 2145 genes were dysregulated in breast and prostate tumor stromal, respectively (shown in **Supplementary File 2**)
Genes (121): SEMA5B, EPHA5, NCK2, GNAI2, EPHA3, EFNA1, ABLIM2, EPHB2, RHOA, SRGAP1, PPP3CB, EFNA5, PAK5, CXCR4, EPHA6, RAC3, CFL2, NFATC4, ROBO3, RASA1, SEMA6A, SEMA7A, PAK3, RHOD, EPHB1, MAPK1, NTNG1, SEMA3B, SEMA4G, EFNB3, SEMA4B, CDC42, EFNA4, PLXNB2, NGEF, NFAT5, DPYSL2, L1CAM, SEMA4C, SEMA5A, ROBO2, SEMA6D, SEMA4F, ABLIM1, PPP3R1, UNC5B, EFNA3, NFATC1, PLXNB3, FYN, EPHA1, SEMA6C, NTN4, NCK1, EFNB2, PAK4, RGS3, NTN1, PAK6, RND1, GNAI3, SEMA3A, RAC1, EPHB6, EPHA8, SEMA3F, MAPK3, CDK5, NRAS, KRAS, ROCK1, SEMA4A, PLXNA2, PTK2, CHP2, ABLIM3, UNC5A, SEMA3E, NRP1, SEMA4D, UNC5C, ROBO1, GSK3B, NFATC3, ABL1, DPYSL5, EPHA7, PPP3CA, EFNB1, UNC5D, CXCL12, FES, EPHA2, NFATC2, SRGAP3, LIMK2, DCC, RAC2, ARHGEF12, EPHB3, PAK2, ITGB1, ROCK2, LIMK1, PLXNC1, NTN3, SEMA3G, SEMA3C, GNAI1, SRGAP2, MET, CFL1, PLXNB1, PLXNA3, HRAS, PPP3R2, EPHB4, EPHA4, SEMA6B, PAK1, PLXNA1

Column: oncotarget-06-8687-s002.xls-breast_up-regulated-Unnamed_11
Caption: and 2145 genes were dysregulated in breast and prostate tumor stromal, respectively (shown in **Supplementary File 2**)
Genes (43): TAS2R13, GNB3, PRKACG, GRM4, TAS2R39, TAS2R3, PLCB2, ADCY6, PRKACB, TAS2R4, ADCY8, TAS2R50, SCNN1B, ITPR3, GNG13, TAS2R1, SCNN1A, TAS2R19, TAS2R9, CACNA1B, TAS1R1, TAS2R7, TAS1R2, TAS2R5, PRKACA, GNAT3, TAS2R41, GNG3, ASIC2, CACNA1A, TAS2R8, SCNN1G, TAS2R38, TAS2R45, TAS2R40, TAS2R16, ADCY4, PDE1A, GNB1, TRPM5, KCNB1, TAS2R10, PRKX

Column: oncotarget-06-8687-s002.xls-breast_up-regulated-Unnamed_13
Caption: and 2145 genes were dysregulated in breast and prostate tumor stromal, respectively (shown in **Supplementary File 2**)
Genes (65): MAPK8, PRKAG3, NFKB1, PRKAB1, TNFRSF1A, NPY, CPT1C, ACACB, PRKAG2, SLC2A4, MAPK9, ADIPOQ, TRAF2, PRKAA2, PRKCQ, PRKAB2, ADIPOR1, RXRB, IKBKG, TNF, CAMKK2, PCK1, PRKAA1, NFKBIA, ACSBG2, SOCS3, POMC, RXRG, RXRA, ADIPOR2, PCK2, JAK2, ACSL5, IRS4, MAPK10, G6PC1, CHUK, STAT3, CAMKK1, PPARA, TNFRSF1B, IKBKB, NFKBIE, AKT2, PTPN11, SLC2A1, AKT1, G6PC2, ACSL3, MTOR, ACSL1, IRS2, LEPR, CPT1A, RELA, AGRP, AKT3, ACSL6, TRADD, PRKAG1, CD36, NFKBIB, PPARGC1A, LEP, ACSL4

Column: oncotarget-06-8687-s002.xls-breast_up-regulated-Unnamed_15
Caption: and 2145 genes were dysregulated in breast and prostate tumor stromal, respectively (shown in **Supplementary File 2**)
Genes (68): AQP8, ABCG8, NR1H4, SLC22A1, ADCY5, ABCG5, ABCC3, ATP1A1, ABCC2, ABCB4, CYP3A4, SLCO1A2, ABCC4, PRKACA, ADCY8, FXYD2, SCTR, SCARB1, ATP1B3, ADCY6, SLC4A5, ATP1A2, ABCB11, HMGCR, SLC51B, RXRA, SLCO1B1, ADCY3, ABCG2, SLC10A1, PRKACB, KCNN2, SULT2A1, SLC2A1, SLC22A7, SLC10A2, ATP1B2, ADCY4, SLC51A, SLC9A3, BAAT, SLC5A1, SLC4A4, ADCY7, PRKACG, ATP1A3, PRKX, ATP1B4, ABCB1, SLC22A8, CA2, ADCY9, NCEH1, SLCO1B3, SLC27A5, AQP1, ATP1B1, CYP7A1, SLC4A2, AQP9, AQP4, ATP1A4, CFTR, NR0B2, UGT2B4, EPHX1, ADCY1, LDLR

Column: oncotarget-06-8687-s002.xls-breast_down-regulated-Unnamed_1
Caption: and 2145 genes were dysregulated in breast and prostate tumor stromal, respectively (shown in **Supplementary File 2**)
Genes (63): PFKP, ACSS1, PGK2, ALDH3A2, G6PC1, LDHA, PFKL, HKDC1, ALDH1A3, GALM, ALDH7A1, ADH5, PGAM1, BPGM, PDHA1, AKR1A1, PGM2, ADH4, ALDH3A1, LDHAL6B, ENO1, ADH7, FBP1, ADH1B, ALDH2, LDHB, GAPDHS, ALDOB, ALDOC, ADH1C, ADPGK, G6PC2, ALDH3B1, HK3, PGAM2, PGK1, ALDOA, DLAT, DLD, ACSS2, ADH6, PDHB, ALDH1B1, PCK2, GCK, LDHC, TPI1, PCK1, PGM1, PKLR, ENO2, ALDH3B2, LDHAL6A, PKM, HK1, GPI, ENO3, ADH1A, PDHA2, ALDH9A1, PFKM, HK2, FBP2

Column: oncotarget-06-8687-s002.xls-breast_down-regulated-Unnamed_3
Caption: and 2145 genes were dysregulated in breast and prostate tumor stromal, respectively (shown in **Supplementary File 2**)
Genes (25): TKT, ALDOC, PFKP, ALDOB, H6PD, TALDO1, PRPS1, PGM1, PGM2, GPI, PRPS1L1, PFKM, TKTL1, RPIA, TKTL2, G6PD, FBP2, RBKS, PGD, ALDOA, FBP1, PRPS2, PGLS, PFKL, DERA

Column: oncotarget-06-8687-s002.xls-breast_down-regulated-Unnamed_5
Caption: and 2145 genes were dysregulated in breast and prostate tumor stromal, respectively (shown in **Supplementary File 2**)
Genes (35): MPI, GFUS, FCSK, MTMR1, PMM1, GMPPA, TIGAR, PHPT1, MTMR6, FBP1, FPGT, GMDS, PFKM, AKR1B10, ALDOC, AKR1B1, HKDC1, FBP2, MTMR7, PFKL, PFKFB2, TPI1, PFKFB3, SORD, PMM2, HK1, HK2, HK3, ALDOB, KHK, PFKFB1, ALDOA, PFKFB4, MTMR2, PFKP

Column: oncotarget-06-8687-s002.xls-breast_down-regulated-Unnamed_7
Caption: and 2145 genes were dysregulated in breast and prostate tumor stromal, respectively (shown in **Supplementary File 2**)
Genes (27): GANC, GLB1, LCT, PFKL, GALK2, G6PC2, UGP2, GAA, PFKM, B4GALT1, GALK1, MGAM, PGM2, B4GALT2, GALE, HK1, HKDC1, HK2, G6PC1, GCK, PFKP, GLA, GALT, PGM1, LALBA, HK3, AKR1B1

Column: oncotarget-06-8687-s002.xls-breast_down-regulated-Unnamed_9
Caption: and 2145 genes were dysregulated in breast and prostate tumor stromal, respectively (shown in **Supplementary File 2**)
Genes (17): TM7SF2, LSS, CYP27B1, CYP2R1, SOAT1, FDFT1, SQLE, FAXDC2, NSDHL, EBP, SOAT2, DHCR7, DHCR24, LIPA, MSMO1, SC5D, HSD17B7

Column: oncotarget-06-8687-s002.xls-breast_down-regulated-Unnamed_11; oncotarget-06-8687-s002.xls-prostate_up-regulated-Unnamed_3
Caption: and 2145 genes were dysregulated in breast and prostate tumor stromal, respectively (shown in **Supplementary File 2**)
Genes (119): NDUFB3, ATP6V1G2, ATP6V0B, SDHC, COX4I1, NDUFB4, UQCRC2, ATP6V1B1, NDUFB11, UQCRQ, ATP5F1B, ATP6V0D1, MT-CO1, SDHB, PPA1, ATP6V0E1, NDUFA2, NDUFB2, NDUFB5, COX15, MT-ND6, NDUFS6, ATP5PD, ATP5MC1, COX11, ATP6V0C, ATP12A, MT-CO2, COX7C, ATP6AP1, ATP6V1F, MT-CO3, ATP6V1G1, ATP6V1D, TCIRG1, NDUFC1, PPA2, COX7B2, NDUFB6, COX4I2, UQCR10, NDUFB1, COX7A2, COX5A, COX10, COX8C, COX6A2, COX6B2, ATP6V0A4, COXFA4L2, MT-ND2, COX7A2L, ATP4B, NDUFB8, ATP6V1E1, LHPP, ATP5MF, ATP5MC3, NDUFV1, SDHD, NDUFAB1, NDUFA7, ATP6V1B2, UQCRC1, UQCRFS1, NDUFA11, NDUFS4, SDHA, ATP6V1C1, NDUFA8, NDUFA13, NDUFB7, NDUFS2, ATP6V1C2, ATP5F1C, ATP5MC2, ATP6V0D2, COX5B, NDUFS7, COXFA4, COX6B1, UQCR11, COX7B, CYC1, NDUFV3, ATP6V0A1, ATP4A, NDUFA1, ATP5PF, ATP5F1E, ATP5PO, NDUFA6, ATP5ME, ATP6V0A2, NDUFV2, NDUFA10, ATP5F1A, NDUFA9, NDUFB9, ATP5MG, ATP5F1D, COX7A1, NDUFS1, COX6C, MT-ATP6, NDUFS3, UQCRB, NDUFB10, COX6A1, ATP6V1H, COX17, COX8A, NDUFA3, ATP6V0E2, NDUFA5, ATP6V1G3, ATP6V1A, ATP5PB, NDUFA12

Column: oncotarget-06-8687-s002.xls-breast_down-regulated-Unnamed_13
Caption: and 2145 genes were dysregulated in breast and prostate tumor stromal, respectively (shown in **Supplementary File 2**)
Genes (149): AMPD3, ADCY10, GUCY1A1, ADA, ADK, POLR2B, CANT1, NT5C1B, PRPS2, NT5C3A, PDE9A, AK7, POLR3F, POLR2D, GDA, POLE, POLR2L, PGM2, ADCY6, GART, POLD2, NME1, PDE5A, ENPP1, PNPT1, POLD3, PDE2A, PRPS1L1, POLR3H, PDE6D, POLR3GL, FHIT, RRM2, GUCY2F, ENTPD6, AK1, POLR2E, PRUNE1, NUDT9, NME4, IMPDH1, NT5C1A, GUCY2D, POLR3K, NT5M, NME7, PDE11A, NPR2, IMPDH2, POLD4, NTPCR, ADSL, NME6, DGUOK, APRT, ATIC, POLR1C, POLA2, ITPA, PRIM2, GUK1, PDE1B, NT5E, PDE3A, ADCY9, ENTPD2, POLR2I, POLR2K, GMPR2, ADCY8, AK2, PRPS1, ENTPD3, POLR1H, POLR1B, PFAS, ADPRM, HPRT1, POLD1, POLR3A, POLR3C, PDE8A, POLR2H, PDE4A, PDE6B, PDE1A, PDE4C, NUDT2, NT5C2, PAICS, ENPP3, POLA1, ALLC, ADCY3, PGM1, POLR3D, PAPSS2, NPR1, ADCY1, POLE2, PDE6A, AK5, GUCY1B1, POLR3G, POLR1D, PDE1C, GMPS, ADCY5, POLR3B, DCK, ADSS2, NT5C, AMPD1, XDH, PPAT, PRIM1, POLR2G, PDE8B, PDE4B, PKLR, ADSS1, ENTPD1, PDE6G, POLR2A, RRM2B, PDE7B, PDE4D, GUCY2C, ADCY7, PDE10A, PDE3B, RRM1, POLE4, PAPSS1, PDE6C, POLR2C, ENTPD4, POLE3, PNP, POLR2J, PDE6H, PKM, AMPD2, POLR2F, NME5, NME3, ADCY4, NUDT5, GMPR

Column: oncotarget-06-8687-s002.xls-breast_down-regulated-Unnamed_15
Caption: and 2145 genes were dysregulated in breast and prostate tumor stromal, respectively (shown in **Supplementary File 2**)
Genes (89): POLR1D, POLD1, PRIM1, POLR2C, NT5C, POLR2D, TXNRD1, PNP, POLR2F, CTPS1, NT5C2, POLE4, RRM2, DCK, POLR3K, CTPS2, POLR2J, POLR3G, TXNRD2, CANT1, POLR2I, DPYS, AK3, POLR3A, UPB1, POLE2, NUDT2, ENTPD4, POLR2B, NT5C1B, RRM1, PRIM2, NME6, POLR2L, RRM2B, POLR2G, TYMS, NT5C3A, NME5, CMPK2, UPP2, UCKL1, TK2, TK1, CAD, DHODH, DCTD, TYMP, POLR3F, POLR1C, ENTPD6, POLR3H, POLR2K, PNPT1, NT5C1A, POLR3C, UPRT, POLR2E, POLD3, POLD4, POLE, UPP1, POLR1B, DUT, POLR2A, POLE3, DPYD, NME4, UMPS, POLR2H, NT5M, POLR3GL, POLA2, UCK1, POLA1, NT5E, POLD2, CMPK1, DTYMK, POLR3D, NME7, ENTPD3, ENTPD1, ITPA, NME1, CDA, POLR3B, NME3, POLR1H

Column: oncotarget-06-8687-s002.xls-breast_down-regulated-Unnamed_17; oncotarget-06-8687-s002.xls-prostate_up-regulated-Unnamed_5
Caption: and 2145 genes were dysregulated in breast and prostate tumor stromal, respectively (shown in **Supplementary File 2**)
Genes (32): GPT2, GLUL, ASPA, ASS1, CAD, GLUD2, PPAT, GLS, AGXT, ASNS, ALDH5A1, ADSL, GOT1, GAD2, AGXT2, ACY3, GLUD1, GAD1, IL4I1, NIT2, DDO, ADSS2, GFPT1, CPS1, ALDH4A1, GOT2, ADSS1, ABAT, GPT, ASL, GFPT2, GLS2

Column: oncotarget-06-8687-s002.xls-breast_down-regulated-Unnamed_19
Caption: and 2145 genes were dysregulated in breast and prostate tumor stromal, respectively (shown in **Supplementary File 2**)
Genes (32): ALAS1, GATM, GAMT, GNMT, PSPH, GLDC, SHMT1, DAO, PHGDH, AOC2, AOC3, DMGDH, MAOB, GCAT, ALAS2, CHDH, PIPOX, GLYCTK, BHMT, SHMT2, AMT, PSAT1, AGXT2, SRR, DLD, CBS, AGXT, SDS, SARDH, MAOA, CTH, ALDH7A1

Column: oncotarget-06-8687-s002.xls-breast_down-regulated-Unnamed_21
Caption: and 2145 genes were dysregulated in breast and prostate tumor stromal, respectively (shown in **Supplementary File 2**)
Genes (35): DNMT3L, GOT2, SMS, SDS, MAT2B, MTR, DNMT1, ADI1, DNMT3B, MAT2A, MAT1A, BHMT, IL4I1, GOT1, AHCY, APIP, CBS, LDHAL6B, SRM, LDHC, LDHA, AHCYL1, AHCYL2, LDHAL6A, TAT, DNMT3A, AMD1, MTAP, TST, TRDMT1, LDHB, CTH, MPST, MRI1, ENOPH1

Column: oncotarget-06-8687-s002.xls-breast_down-regulated-Unnamed_23
Caption: and 2145 genes were dysregulated in breast and prostate tumor stromal, respectively (shown in **Supplementary File 2**)
Genes (50): GLUD1, GAMT, ASL, GLUL, ARG1, GLUD2, AGMAT, GLS, ALDH4A1, GATM, MAOA, NAGS, PYCR3, ALDH2, NOS1, LAP3, ODC1, CKM, ALDH7A1, SAT1, NOS3, ARG2, SRM, ACY1, SMS, MAOB, AMD1, NOS2, ALDH18A1, GOT2, OAT, SAT2, PYCR1, DAO, OTC, PRODH, GLS2, P4HA2, PRODH2, CKB, P4HA3, CPS1, GOT1, ALDH9A1, P4HA1, PYCR2, ASS1, ALDH3A2, CKMT2, ALDH1B1

Column: oncotarget-06-8687-s002.xls-breast_down-regulated-Unnamed_25; oncotarget-06-8687-s002.xls-prostate_up-regulated-Unnamed_15
Caption: and 2145 genes were dysregulated in breast and prostate tumor stromal, respectively (shown in **Supplementary File 2**)
Genes (15): KYAT1, CTH, SEPSECS, SCLY, KYAT3, PSTK, PAPSS2, TXNRD1, PAPSS1, MARS2, SEPHS2, INMT, TXNRD2, MTR, SEPHS1

Column: oncotarget-06-8687-s002.xls-breast_down-regulated-Unnamed_27
Caption: and 2145 genes were dysregulated in breast and prostate tumor stromal, respectively (shown in **Supplementary File 2**)
Genes (47): G6PD, PGD, GSTM2, GGT7, GPX2, GPX1, GSTT2, GPX5, GSTM1, GSS, GSTZ1, SRM, RRM2B, GPX4, SMS, ANPEP, ODC1, MGST3, IDH2, GSTA4, LAP3, GSTT1, GGT5, GSTP1, GSTA1, RRM2, GSTO2, GCLM, RRM1, GSTM3, GSR, GGCT, GSTM5, OPLAH, MGST2, GPX7, TXNDC12, IDH1, GGT1, GCLC, GSTK1, MGST1, GSTA3, GSTM4, GSTO1, GGT6, GPX3

Column: oncotarget-06-8687-s002.xls-breast_down-regulated-Unnamed_29
Caption: and 2145 genes were dysregulated in breast and prostate tumor stromal, respectively (shown in **Supplementary File 2**)
Genes (47): DOLPP1, MAN1B1, RPN1, ALG10B, ALG12, ST6GAL1, STT3B, TUSC3, DDOST, MGAT1, MAN1A1, FUT8, B4GALT3, GANAB, MGAT4A, DPM3, ALG1, ALG14, ALG10, RFT1, B4GALT2, MGAT5B, DPM1, MGAT4C, MGAT4B, MGAT5, RPN2, B4GALT1, DOLK, ALG5, MGAT2, ST6GAL2, DPM2, ALG6, MOGS, MGAT3, ALG2, STT3A, MAN1A2, MAN1C1, ALG3, MAN2A2, DPAGT1, DAD1, ALG8, ALG13, MAN2A1

Column: oncotarget-06-8687-s002.xls-breast_down-regulated-Unnamed_31
Caption: and 2145 genes were dysregulated in breast and prostate tumor stromal, respectively (shown in **Supplementary File 2**)
Genes (16): HEXB, HEXA, MAN2C1, MAN2B1, ENGASE, MANBA, FUCA1, FUCA2, NEU4, NEU2, NEU1, GLB1, MAN2B2, NEU3, HEXD, AGA

Column: oncotarget-06-8687-s002.xls-breast_down-regulated-Unnamed_33
Caption: and 2145 genes were dysregulated in breast and prostate tumor stromal, respectively (shown in **Supplementary File 2**)
Genes (29): B4GALT5, GALNTL5, ST3GAL2, GCNT1, GALNT11, C1GALT1, GALNT1, GALNT5, GALNT12, GALNT9, GALNT18, GALNT8, GALNT13, GALNT16, GALNTL6, GALNT10, GALNT6, GALNT7, ST6GALNAC1, GCNT4, GALNT15, GALNT17, B3GNT6, GCNT3, C1GALT1C1, GALNT14, ST3GAL1, GALNT2, GALNT3

Column: oncotarget-06-8687-s002.xls-breast_down-regulated-Unnamed_35; oncotarget-06-8687-s002.xls-prostate_down-regulated-Unnamed_7
Caption: and 2145 genes were dysregulated in breast and prostate tumor stromal, respectively (shown in **Supplementary File 2**)
Genes (46): GALE, UXS1, CYB5R1, GALK2, NANP, GALT, UAP1L1, PGM3, GMDS, GFUS, HEXA, HK1, GFPT1, CHI3L1, PGM2, NANS, GNPNAT1, GNE, FCSK, GCK, MPI, RENBP, PGM1, HKDC1, CHIA, NPL, FPGT, UAP1, HEXB, UGP2, CYB5R3, CYB5R2, NAGK, PMM1, GPI, GMPPA, GFPT2, UGDH, GNPDA1, CHIT1, GALK1, HK3, HK2, PMM2, CMAS, GNPDA2

Column: oncotarget-06-8687-s002.xls-breast_down-regulated-Unnamed_37
Caption: and 2145 genes were dysregulated in breast and prostate tumor stromal, respectively (shown in **Supplementary File 2**)
Genes (19): GALNS, GLB1, GNS, SPAM1, HPSE2, SGSH, GUSB, HEXB, HGSNAT, NAGLU, IDS, HPSE, HEXA, HYAL3, HYAL1, IDUA, HYAL2, HYAL4, ARSB

Column: oncotarget-06-8687-s002.xls-breast_down-regulated-Unnamed_39
Caption: and 2145 genes were dysregulated in breast and prostate tumor stromal, respectively (shown in **Supplementary File 2**)
Genes (22): CHPF, CHST3, CHST12, UST, B3GAT3, CHST13, DSE, CSGALNACT2, B3GALT6, CHST11, CHST7, CSGALNACT1, B4GALT7, B3GAT1, CHPF2, CHSY3, CHST15, B3GAT2, CHSY1, XYLT1, CHST14, XYLT2

Column: oncotarget-06-8687-s002.xls-breast_down-regulated-Unnamed_41
Caption: and 2145 genes were dysregulated in breast and prostate tumor stromal, respectively (shown in **Supplementary File 2**)
Genes (13): ST3GAL2, B4GALT1, B4GALT4, FUT8, CHST6, B4GALT2, B3GNT7, ST3GAL1, ST3GAL3, B4GALT3, CHST4, CHST1, B3GNT2

Column: oncotarget-06-8687-s002.xls-breast_down-regulated-Unnamed_43
Caption: and 2145 genes were dysregulated in breast and prostate tumor stromal, respectively (shown in **Supplementary File 2**)
Genes (26): HS3ST5, HS3ST3B1, B3GAT2, NDST3, EXT2, EXTL3, NDST4, HS6ST1, B3GAT3, HS3ST3A1, HS2ST1, EXTL2, XYLT2, EXT1, B4GALT7, GLCE, HS6ST3, XYLT1, NDST1, HS3ST2, HS3ST1, EXTL1, NDST2, B3GALT6, B3GAT1, HS6ST2

Column: oncotarget-06-8687-s002.xls-breast_down-regulated-Unnamed_45
Caption: and 2145 genes were dysregulated in breast and prostate tumor stromal, respectively (shown in **Supplementary File 2**)
Genes (36): SGMS2, SPHK2, ENPP7, SPHK1, DEGS2, UGCG, DEGS1, PLPP2, GAL3ST1, UGT8, SMPD1, CERK, SGPP1, SGPL1, NEU2, ASAH1, GALC, SGPP2, ACER1, SPTLC2, NEU1, ACER3, SMPD2, NEU4, PLPP3, GLB1, KDSR, SPTLC3, SGMS1, SMPD3, ARSA, PLPP1, NEU3, B4GALT6, SPTLC1, GLA

Column: oncotarget-06-8687-s002.xls-breast_down-regulated-Unnamed_47; oncotarget-06-8687-s002.xls-prostate_down-regulated-Unnamed_9
Caption: and 2145 genes were dysregulated in breast and prostate tumor stromal, respectively (shown in **Supplementary File 2**)
Genes (25): B3GALT2, FUT2, ABO, FUT9, B4GALT3, B4GALT4, B4GALT2, B3GALT5, FUT4, B4GALT1, B3GNT3, B3GNT5, GCNT2, B3GNT4, FUT1, ST3GAL4, B3GNT2, ST8SIA1, ST3GAL3, FUT5, B3GALT1, FUT3, FUT6, ST3GAL6, FUT7

Column: oncotarget-06-8687-s002.xls-breast_down-regulated-Unnamed_49
Caption: and 2145 genes were dysregulated in breast and prostate tumor stromal, respectively (shown in **Supplementary File 2**)
Genes (18): ACO2, ACO1, GRHPR, ACAT1, GLYCTK, HAO1, MDH1, PCCA, MMUT, PCCB, MCEE, ACAT2, PGP, AFMID, HYI, HAO2, CS, MDH2

Column: oncotarget-06-8687-s002.xls-breast_down-regulated-Unnamed_51; oncotarget-06-8687-s002.xls-prostate_up-regulated-Unnamed_23
Caption: and 2145 genes were dysregulated in breast and prostate tumor stromal, respectively (shown in **Supplementary File 2**)
Genes (17): MTFMT, ALDH1L2, GART, MTHFD2L, MTHFD1L, MTR, SHMT2, AMT, MTHFD2, TYMS, SHMT1, MTHFD1, ALDH1L1, DHFR, MTHFR, FTCD, ATIC

Column: oncotarget-06-8687-s002.xls-breast_down-regulated-Unnamed_53
Caption: and 2145 genes were dysregulated in breast and prostate tumor stromal, respectively (shown in **Supplementary File 2**)
Genes (11): ACP3, RFK, ENPP3, TYR, ACP4, ENPP1, ACP2, ACP6, ACP5, ACP1, FLAD1

Column: oncotarget-06-8687-s002.xls-breast_down-regulated-Unnamed_55
Caption: and 2145 genes were dysregulated in breast and prostate tumor stromal, respectively (shown in **Supplementary File 2**)
Genes (16): PPCDC, PANK1, VNN2, VNN1, PANK3, BCAT2, PPCS, PANK2, ENPP1, PANK4, DPYS, UPB1, COASY, ENPP3, DPYD, BCAT1

Column: oncotarget-06-8687-s002.xls-breast_down-regulated-Unnamed_57
Caption: and 2145 genes were dysregulated in breast and prostate tumor stromal, respectively (shown in **Supplementary File 2**)
Genes (11): ALPG, QDPR, ALPI, DHFR, ALPP, GGH, FPGS, ALPL, SPR, PTS, GCH1

Column: oncotarget-06-8687-s002.xls-breast_down-regulated-Unnamed_59; oncotarget-06-8687-s002.xls-prostate_up-regulated-Unnamed_25
Caption: and 2145 genes were dysregulated in breast and prostate tumor stromal, respectively (shown in **Supplementary File 2**)
Genes (28): COX10, ALAS2, EPRS1, HMOX1, COX15, CP, UGT2B28, ALAS1, UROS, MMAB, UROD, CPOX, HMBS, BLVRB, UGT2B17, FECH, EARS2, FTL, HMOX2, FTH1, UGT2B4, UGT2A3, ALAD, UGT2B15, HCCS, BLVRA, PPOX, GUSB

Column: oncotarget-06-8687-s002.xls-breast_down-regulated-Unnamed_61
Caption: and 2145 genes were dysregulated in breast and prostate tumor stromal, respectively (shown in **Supplementary File 2**)
Genes (36): CES2, IMPDH1, CYP3A43, UGT2B28, UGT2A3, XDH, DPYD, ITPA, DPYS, CDA, UCKL1, NAT1, UGT2B4, GUSB, CYP2A13, TK1, GMPS, CYP3A5, CES5A, CYP2A6, UPP2, CYP3A7, TPMT, UPB1, CYP3A4, UGT2B15, TYMP, HPRT1, UCK1, CYP2A7, UMPS, TK2, UPP1, IMPDH2, NAT2, UGT2B17

Column: oncotarget-06-8687-s002.xls-breast_down-regulated-Unnamed_63
Caption: and 2145 genes were dysregulated in breast and prostate tumor stromal, respectively (shown in **Supplementary File 2**)
Genes (18): ELOVL2, ACAA1, ELOVL6, ACOX1, SCD, HADHA, ACOT4, ELOVL5, HSD17B12, BAAT, FADS2, HACD1, HACD2, SCD5, TECR, ACOT7, ACOX3, PECR

Column: oncotarget-06-8687-s002.xls-breast_down-regulated-Unnamed_65
Caption: and 2145 genes were dysregulated in breast and prostate tumor stromal, respectively (shown in **Supplementary File 2**)
Genes (1044): PLCG1, NDUFB7, ACADVL, CHKB, GGPS1, GAD1, HYAL3, PIP5K1B, GMDS, TPO, UMPS, MAN2A2, ABO, ATP5F1D, PLCB1, TBXAS1, NMNAT2, RDH10, CMBL, CHSY3, POLR3GL, IPPK, SPR, GALNT16, ALAS1, PIGM, GALNT6, PLD1, GALNT11, SGPL1, AKR1B1, POLR3H, ALG12, MRI1, AANAT, FAXDC2, FAH, COQ3, ALG10B, FH, PIPOX, MPST, ST6GALNAC3, ITPKA, ALDH2, HSD17B7, UPRT, PFKL, HPGDS, ATP6V1H, ATP6V0B, GMPS, DGKA, GALNTL5, HYAL4, POLA2, UGT8, SRM, RRM1, PLA2G4A, LAP3, GLDC, NDUFV1, NDUFS3, GPAT2, KDSR, NDST4, GALNT2, ST6GAL2, ALLC, ST8SIA1, ACADM, CYP3A7, SUCLA2, ALDH4A1, GALNS, GALNT5, GGT6, OGDHL, PMM1, DLAT, ATP6V0E2, OTC, ST3GAL1, PLB1, ALDH1B1, UPB1, PIGV, CNDP1, CRYL1, MGAT4B, DPM3, NME6, POLR2I, CTPS2, LTC4S, IDI1, CYP4F3, POLR2A, NAT2, NNT, SUCLG2, TK1, B3GAT1, GFPT2, RRM2B, GNS, PNLIPRP2, B3GNT4, UQCRB, AKR1B10, UGDH, MT-CO2, PNPLA3, MCCC1, GPT, TPI1, PFKM, NDUFV2, BAAT, FLAD1, FUT6, RRM2, PAFAH1B2, COASY, SHMT1, A4GALT, ASS1, SGSH, PLA2G2E, HGD, SGMS1, UPP2, POLD4, CDS1, PMM2, GCH1, ALG10, ISYNA1, ATP6V0D2, CMPK2, PDHA2, GAD2, PTGS1, ADPGK, PIK3C3, ACSL3, REV3L, PON2, PPAT, PNP, DGKI, DPYD, GLS, CBR1, FUT8, PGM2, ALDH3A1, GALNT8, ASL, PDXK, PC, PCYT1A, AMD1, SCLY, ME1, XYLT1, GDA, DNMT3B, POLE4, ST6GALNAC4, PTGES2, HKDC1, PNMT, LCT, DNMT3A, ALDH3B2, ST3GAL2, FUT5, ATP6V0E1, DAD1, MAT2A, CHKA, IDH3A, CYP2B6, PIK3C2B, BPGM, SCP2, BHMT, GPAM, PIGH, KHK, PIGP, PLCZ1, CTPS1, TKT, NDUFA11, ACSM3, FPGS, DDC, ADA, PGK1, HIBADH, CHPF2, B4GALNT1, ATP6V1D, MT-CO1, PLPP3, TALDO1, ALPG, NAGS, GPI, EARS2, LDHAL6A, ACSL1, PAH, CYP17A1, OGDH, PCCB, IMPA1, CYP3A5, ATP6V1G3, B3GAT2, GPAA1, INPP4B, POLR3D, CYP11B1, HSD17B6, B3GALT1, MDH2, SDHD, AGXT, QDPR, EXTL1, DHFR, GGT5, PRDX6, TDO2, PRIM1, ACY1, CYC1, KYAT1, OLAH, ATP6AP1, B4GALT6, NDUFB10, B4GALT3, NDUFS6, EXTL2, DMGDH, NDUFS2, PLA2G7, UQCRFS1, DCTD, GALC, NADK, PKM, ITPKB, SAT1, MECR, COX17, ADO, AGPAT2, BPNT1, ALG2, ADSS2, DGAT2, HMGCR, HEXA, PLA2G3, ADH4, HMGCL, CS, LSS, ATP6V1E1, PIGO, SC5D, PDHX, MBOAT2, BCO1, CYP2A7, PIGA, UGT2B4, POLD1, ACOX2, MAOB, ALDH3B1, BCAT1, HSD11B2, SMPD3, PANK3, FUT1, GFUS, PLCB3, POLE3, NSDHL, SYNJ1, MGAT3, ALG6, DCXR, NDUFA9, UGT2B15, ACMSD, PI4KB, CYP11B2, GNPDA1, FCSK, LIPF, QPRT, POLG2, HK3, COQ2, SEPHS1, IL4I1, NT5C, AGMAT, PHOSPHO1, TM7SF2, B4GALT7, ASAH1, AK7, HADHA, ACSL5, LCLAT1, ANPEP, LPCAT4, PPCDC, ST6GALNAC6, IDI2, POLR3B, BST1, SDS, POLR2H, CKMT2, SI, AGK, PMVK, ATIC, PLPP1, HSD3B2, TCIRG1, POLR1H, ATP5MC3, POLR2E, ST6GAL1, COQ5, TH, TRDMT1, CYP2C8, ADH6, AK1, PYCR1, PAFAH1B1, MGAT5, NDUFAB1, GALNT10, GCDH, GALNT18, UGT2B17, GBGT1, CDA, POLA1, DUT, C1GALT1, MTHFD2L, PPT1, GANC, TST, H6PD, ACADSB, PGK2, ATP6V1B2, INPP4A, SDHA, IMPDH2, GK, IDH3B, GCLC, DGKQ, COXFA4, ADI1, POLR2B, ALOX15, XYLB, NDUFA2, FUT3, HADHB, PAICS, COMT, NDUFA3, SPTLC2, CSGALNACT2, UQCR10, POLG, IDS, PANK4, ADH5, HYAL1, DDOST, CMAS, AGPAT1, PLCG2, MGAT5B, PANK2, POLR2F, ATP6V1F, CBS, ASMT, PAPSS2, PRPS1L1, ATP6V1B1, HPSE2, PGD, NOS1, ATP6V1G2, PISD, UAP1L1, NDUFB9, TK2, ADSL, PI4K2A, MAN2A1, GALNT17, MGAT1, HSD17B10, ATP5PO, CSGALNACT1, NADSYN1, AOX1, COX6C, ALDH5A1, POLE, B3GALT2, NMNAT3, POLR2K, HPD, PHOSPHO2, GLUL, GUSB, AADAT, MMAB, CAD, DOLK, FTCD, GMPPA, SDHC, DHRS3, GALNT12, TYMS, CYP2R1, DPM2, UPP1, NAGLU, ALPL, HMBS, ALDOA, RDH16, ATP5F1C, CKB, IDH3G, PIGQ, PLCE1, PFAS, ADH1C, ALG1, TUSC3, NDUFA5, NMNAT1, UAP1, CYP2E1, MTHFD1, ST3GAL3, ACACA, POLR3G, DEGS2, PLA2G2A, ALOX12B, PIGS, ATP6V0D1, SMS, COXFA4L2, ALPP, PLCD1, PTDSS1, FUT2, PSAT1, LDHC, RPIA, POLD2, SELENOI, PLCD3, RDH8, LIPC, ENO1, NT5M, GLUD2, GAMT, TGDS, ATP5MC1, ST6GALNAC1, CYP4A11, COQ7, CHPT1, UROC1, AMPD3, POLR3C, AUH, PDHB, ACAT1, LDHB, GPT2, TKFC, HLCS, UGT2A3, GLCE, HSD17B8, ALDH1A3, MGAT2, NANP, ECHS1, ATP6V0A2, LDHAL6B, SEPHS2, GNPDA2, LPCAT2, POLR2D, DHCR7, ACSS1, ATP5MC2, GAL3ST1, AKR1D1, PCCA, ETNK2, KYAT3, ALG13, GGT1, KYNU, SGMS2, GCLM, GALNT7, PGS1, OXSM, ALG5, MPI, MAN1A2, CYP4F11, ATP5PB, PGAM1, XDH, PAFAH2, SDHB, PGAP1, ACSBG2, BCAT2, POLD3, HSD3B1, DGKG, ACO1, PCK1, CYP2U1, G6PC1, ACAT2, POLR3K, GLB1, AKR1A1, DNMT3L, GGT7, GALNT1, NDUFB5, NME7, PIP5K1A, ACOX1, FASN, GFPT1, PIGW, MT-CO3, AHCY, PRIM2, GOT1, HMGCS2, CSAD, B3GALT4, GAA, UROD, DGAT1, EXT1, DCK, SHMT2, ATP6V0A4, SMPD1, ABAT, CYP2C9, ACSM5, RDH12, AK5, EXT2, CDIPT, AGPS, HSD17B4, XYLT2, HYI, IDO1, GBE1, DGKH, OAT, HSD3B7, SQLE, CBR3, BCKDHB, ENPP7, IVD, ALDOC, AHCYL1, PIGX, HSD11B1, COX7C, MGLL, DPAGT1, DPYS, BDH2, SLC27A5, ITPA, AFMID, APRT, TYRP1, PLCD4, ACSS2, ALDH9A1, PAPSS1, AKR1C4, MCCC2, ARG2, DHRS9, NDUFB2, ST3GAL6, B4GALT2, COX5A, NDUFA10, ALPI, GALK2, GLYCTK, ITPK1, MOGS, POLR2L, HK1, ENO3, CYP27B1, ATP5ME, HSD17B3, ATP6V0C, FBP2, DCT, CYP8B1, PTDSS2, ACSM2A, EPRS1, UCK1, LDHA, GALNT13, TPK1, IDO2, PLPP2, B3GAT3, TYR, ALDH18A1, POLR1C, ATP6V1C2, CHPF, ENO2, P4HA1, EXTL3, FDPS, MTHFD1L, NT5C2, PKLR, CYP2C19, MVK, INPP5K, INPP5E, SAT2, POLR2G, SLC33A1, PGP, ST3GAL4, ADH1B, PYCR3, ENPP3, NDUFA1, PTGES, COX8A, TAT, CYP27A1, POLE2, NME3, PRPS2, HAO2, NDUFA6, ALDH6A1, MTAP, NDUFB4, DLD, SPTLC1, ALG3, TRIT1, PIGU, PIGY, MTHFR, SMPD2, ACADS, GCNT4, BDH1, ALG14, PNLIPRP1, GALNTL6, SYNJ2, APIP, SARDH, INPP5B, CYP2A13, MCEE, INPPL1, MTR, PRODH, ALAD, NDUFA8, PYCR2, NT5C1B, COX5B, ENPP1, ATP6V1G1, LIPT1, HIBCH, GCK, PLA2G6, CYP4A22, AGXT2, PIK3C2G, EHHADH, ATP5F1E, PLA2G2D, PLCB2, DGKZ, UQCR11, COQ6, B3GNT3, GSS, AOC3, ACACB, NDUFB3, SPHK1, COX7B, DHCR24, ATP5F1A, G6PC2, FECH, PCK2, GUK1, AGPAT4, ACSM1, HAAO, CYP2J2, COX6B1, ARG1, AMPD2, COX10, ATP6V1A, UQCRQ, PTS, B3GALT5, PI4KA, GNE, HADH, ATP6V0A1, STT3A, PNLIPRP3, CMPK1, B3GNT6, ALOX15B, DGUOK, PCYT1B, NT5E, LTA4H, CYP21A2, LALBA, NDUFS1, INPP1, ADSS1, ALOX12, CYP19A1, ME3, GCNT1, PSPH, PLCB4, GRHPR, TKTL2, COX6A1, ATP5MG, ADK, ALDH3A2, CES5A, GLUD1, PIGK, RPN1, GSTZ1, ODC1, PNLIP, NME1, ALDH1A2, MAN1A1, PGLS, CYP1A2, P4HA3, IDH2, DGKB, UGCG, PCYT2, POLR1D, MVD, NDUFV3, NANS, EPHX2, COX4I2, FDFT1, PIP5KL1, ACLY, GPAT4, HAO1, PTGDS, HEXB, UQCRC1, AMPD1, ADH7, FUT7, GALNT15, MDH1, IMPDH1, UQCRC2, MT-ND6, ACOX3, AMT, MGAM, GANAB, GAPDHS, LPCAT1, DBT, HMGCS1, CTH, GK2, COX15, TPH1, ALDH1A1, FUT4, UGP2, NME4, B3GALNT1, PRPS1, PLA2G2F, AGL, DBH, UGT2B28, DPM1, THTPA, ACER1, PIGB, NDUFB6, AOC2, NDUFB8, ACSL4, PTGS2, PLA2G12B, CYP3A43, PDHA1, COX8C, AK2, TKTL1, B4GALT1, FBP1, HPSE, DGKD, BTD, LIAS, AHCYL2, ACAD8, ATP5PF, NDUFB1, CRLS1, GLS2, SORD, AASS, FUT9, ATP5F1B, NOS3, COX7B2, BCKDHA, DAO, RPN2, MSMO1, ALOX5, ALDOB, AGPAT3, DLST, HSD17B1, SPAM1, ACADL, ST8SIA5, NAT1, MAN1B1, PPCS, C1GALT1C1, CAT, ACO2, PLA2G1B, NDST2, PAFAH1B3, IMPA2, PLD2, NDUFS4, COX4I1, MGAT4C, POLR1B, LIPG, TPH2, NNMT, MLYCD, ST6GALNAC5, FPGT, TYMP, NTPCR, ACAA1, EBP, PTGIS, PIGT, CD38, B3GNT2, PHGDH, MAT2B, ACSS3, PPOX, UCKL1, HK2, GCNT2, GART, NOS2, MAOA, COX11, STT3B, CYP2A6, IDUA, MMUT, PNPO, HYAL2, PGAM2, MTHFD2, DGKE, ATP5MF, HPRT1, DHODH, PIGF, ETNK1, CYP2C18, CPOX, ADH1A, ACAA2, GALK1, NDUFS7, PON3, MAN1C1, CKM, NDUFA7, NT5C1A, GOT2, GALT, ALG8, ATP6V1C1, POLR3A, AMDHD1, RFK, MT-ATP6, NDST1, IDH1, GCNT3, HDC, PIGN, COX6B2, HSD17B12, SPTLC3, ASNS, CYP3A4, PGM1, ARSB, NT5C3A, RDH11, PLA2G12A, NDST3, MCAT, CYP11A1, B3GALT6, PON1, ALAS2, GALNT14, UROS, DNMT1, MT-ND2, ALDH7A1, KMO, DEGS1, UXS1, PEMT, G6PD, AMACR, ACSL6, MAT1A, POLR2C, CPS1, POLR2J, PIP5K1C, NDUFC1, B4GALT4, HSD17B2, PRODH2, MGAT4A, PIK3C2A, SPHK2, INPP5J, DTYMK, GATM, CYP1A1, P4HA2, PFKP, GALE, COX6A2, POLR3F, HGSNAT, MBOAT1, OCRL, PANK1, GALNT9, CYP7A1, INPP5A, NME5, ATP5PD, CHSY1, GALNT3, B3GNT5
